Paper: PMC12137815
Gene lists read by software from the paper's tables and supplementary files (Rummagene). Names were converted to human gene symbols, whatever the organism studied; row order is not kept.

Column: 41598_2025_4791_MOESM2_ESM.xlsx-Sheet1-Gene
Genes (580): PSCA SUZ12 TKT KBTBD8 INSIG2 WBP1 EED FAM199X CDC73 DNA2 SHMT1 PAN2 AK5 TMTC4 SQLE CCDC32 PHLPP1 ZNF581 GPSM3 MICAL2 KLF9 DENR ZNF675 OGA DGAT2 TP53I3 SEL1L GPRC5B OSBPL11 VPS53 EVL APOBEC3F FAM167A SLC35F3 NOA1 SEC24D NPC2 DGKI COL6A1 HLA-B SLC71A2 ARPC4 NINJ1 ABTB1 GLS DNAH1 TXNDC5 RHOBTB1 KMT2D AIDA GBP2 BBS12 CHAF1A DNALI1 ASIC3 PDE5A B9D1 CRTAP ING4 BOC PRR36 TLX2 PLEKHA4 C14orf93 APEX1 RIN1 BTN3A3 RFWD3 NR4A2 OSBPL7 RPS6 TWF1 CLNS1A LGALS3BP RPS4X CAMLG PDE6G UBAP1L ASAP3 DNASE1L1 PURA PPIL3 PANX2 HIGD1A NLGN3 YJEFN3 HMGCR CTSB N4BP2L1 BLK RAP1GAP2 NEK6 MAN2C1 FHL3 VDR CXADR LPAR2 GPRIN1 S100A13 TUBGCP6 PPP2R5B SCN5A GRIN2A FANCD2 RPS27 PCDH18 AVEN MST1 DNAJC5 HSP90AA1 ALDH1A3 ARF6 FAM131C ACBD4 TRAPPC6A CDCA2 SAXO4 CIAPIN1 RPL35 TSC22D1 HTR1D RPL28 ARHGEF25 PICALM ZFHX3 RFX5 ADAMTS6 ARHGAP35 PPP3CA ATP6V1D GALNT15 FPR1 SALL2 HERC3 NEB KLF2 KIF4A LAYN PPP1R3F CCDC190 HYPK CACYBP FADS2 POMK PGGHG PODXL SCAMP5 PLXNA1 FAHD2A CTSO ACTMAP POLA1 SHISA4 LCOR AFG2A CSDC2 TRPM4 EZR PIK3C2G GMNN TPM3 PCED1A CREB3L2 RALGAPA1 TPCN1 CDS1 POLE3 USP31 ZDHHC1 ADAM22 WDR19 SEPTIN6 BTN3A2 FAM149B1 RPL32 SLC26A6 IMPA1 RPA2 ADAMTS10 TMEM97 TAF13 SLC25A23 SLC25A4 FDFT1 PRRT2 NUP35 PER3 ITGA2 PLS1 PODNL1 POLR3D GRAMD1B ESCO2 ZNF654 DCP2 SOX4 SPOPL PABPC1 MYC RBBP8 NEDD4L SEMA4A HK1 SLC26A4 CLIP2 PAQR6 MAP2K5 NUDT16 TMEM131L SNRPA BAHCC1 SERPINI1 SLC6A6 DSG2 SLC35E3 NEK10 EXO1 STEAP3 HSPA4L PAG1 BCAT2 MAP3K9 CHST11 JPT2 BCAS3 HAT1 TAF4B NIPA2 RPS9 ENDOV UCHL5 GARIN1A SERPINB7 TGFB1 LETMD1 PLCZ1 PYGB LYSMD3 PRSS27 WNK3 IFT27 SIDT2 GATAD1 F2RL1 MRPL10 CNTNAP3B TMEM131 TRIM22 RPL23A GLI4 NOTCH4 GUSB SPATS2 RNF39 CTSH CSGALNACT1 ZDHHC21 RPS24 SPP1 GEMIN8 CCDC71L TMEM42 PRDX5 CDH13 CNIH4 RACK1 SAV1 COL7A1 CARD19 PLXNA2 SLC29A2 RAD51AP1 SLC22A23 MMS22L SUMO3 SLC25A27 KMT5A MT1X CARS2 GSKIP GSTZ1 SLC35C1 POP1 CHAC2 XPC BCL3 CDC25A C1RL RFTN1 ZNF544 PALS2 ANGPTL2 CCDC74B DIAPH1 LRRC75A MIF4GD SYNGR1 NT5DC3 RPL11 AGFG2 TSPOAP1 RIPK2 NUDT19 GMPPB IFITM2 SEMA4G AFDN DNAH14 LOC728743 NFATC4 MYH3 RPL10A CALM1 RPL23 NECAB3 IDUA PPM1J RPL4 MT-ND4L EXD3 YPEL2 TBXA2R PLEKHA8 FLVCR1 CLDN15 RGS10 SEMA7A MSH2 ZNF558 CD226 SSX2IP CBX6 CHIC2 NPAS2 COL4A1 MMAB LRRC23 SMIM19 PSG5 HR ZNF530 TFDP1 PLCL2 ACTA2 NECTIN1 AK7 LUC7L3 ZNF185 TNS2 CEP128 PXYLP1 NDC80 PIP5KL1 TMPPE MT-ATP8 ICAM5 SRD5A1 ANKRD24 CHML GLT8D2 SELENOI UBA7 PIGT NR1D1 EFNB3 CADM4 DOP1B KIZ NUP50 THAP2 OAF RUNX2 ACAP1 USP20 PELI2 GLI3 PCLAF LRRC2 RPL36 IFITM10 SLC22A17 RPS11 DENND6B GAB2 CCDC15 RNF157 TESK2 RPS3 ZNF333 RASGRF1 AGPAT3 ZNF311 RBL1 UQCRB NGF BEX2 PTN DLC1 AHNAK2 FGF2 ATP5MC2 MEX3A WDR36 STK36 STRBP MYBL2 PRR3 PRKD1 SEMA6C GID4 MGAT5B PYCR1 RSPO3 NOB1 QARS1 SLC9C1 PNPLA2 C4A E2F7 RFC2 ADGRL1 PLEKHG4 ZNF853 GLIS1 ZNF587B ARRB2 GSDME NSMCE1 PCNT BGN IGFBP2 DHX58 MT1M PSD3 EDEM1 TSPAN1 BICD2 MEX3D RSRP1 NOSTRIN KRT8 PEX3 CYTIP CMKLR2 BTN3A1 STK32C MCM10 RBM43 ADAMTS7 QPCTL DAZAP2 FICD SCNN1D GLCCI1 PTPN18 PDPK1 IFI44L HDAC6 POLB TSLP CFH MCM8 RPS23 CPOX TFAP4 NEK3 NRK CCDC82 PRKAA2 GPT2 CPNE1 MAGEH1 SHCBP1 NOP53 NEO1 PSG4 VKORC1L1 SYNJ1 ZNF496 PROSER2 MT-ND4 ACBD7 SGMS2 LOXL3 TNC NR2E3 KRT34 MTA1 FGD4 HAPLN3 RPS6KA2 PADI3 RPS8 SLC66A3 AKAP11 DBP CEL BRCA1 SACS PGP MT-CYB HLA-E ZFP36L1 TMEM276 HSF4 SH2D4A RPS16 MAPK8IP3 RPL10 ICMT EML4 ZNF772 SSH3 CACNB3 CDC6 ASH1L F2RL2 UBR7 RPL37A RPL27A NCAPG RFC3 CCDC78 CCND3 ANXA3 CDKN2A HIP1 SYT16 SPARC ITPR1 GLUL MGAT5 CPQ CCNE2 FNBP1 KAT6B TIE1 POU6F1 RHOJ PIM1 CPNE2 CRISPLD2 COL1A1 RPL3 CDK2AP1 ADAMTSL1 HELLS PIK3IP1 SWI5 WNT5A DCAKD SCN1B PXDN MIMS1 EIF4A2 AKR1C2 PRKAR1B FLOT1 PLAU SNTA1 FBXL14 LOC122539214 NUCB1 RPL37 ZNF780B MTCH2 RCC1 PSMD12 LMOD1 TNFRSF1B PSG1 MT-CO1 EXOC5 CCL2 YBX3 TGFA SKA1 EIF4EBP2 RPS25 EEF2
